Gene lists read by software from the paper's tables and supplementary files (Rummagene). Names were converted to human gene symbols, whatever the organism studied; row order is not kept.

Genes (213): FEV, RBL1, PRMT2, ERF, PHF8, EP300, BAP1, PRPF40A, BRCA2, CSTF2, CHAF1B, BRD4, MYC, AKT1, HR, YAF2, CDK2, MDC1, MORF4L1, EID1, DHX9, BRAP, SETDB1, RFC1, KLF12, SMAD3, PHF20, SMARCA4, TUBG1, PIAS4, PIK3R1, HINFP, BRD3, KDM4A, TBP, TRIM24, TOX3, CCNB1, BRDT, TRIM28, CHEK1, GADD45A, PIAS2, ASF1B, BRCC3, SP1, USF2, VPS35, KAT2A, TAF4, H2AX, IFNB1, IRF1, PSMG2, LMO4, ACACA, DBF4, NCOA6, BRWD3, MLH1, RYBP, CREB1, BATF3, TAL1, UBE2D3, JUND, RBL2, E2F4, PBRM1, AKTIP, MED1, NUFIP1, UIMC1, CREBBP, CIITA, CHEK2, HIRA, IRF2BP2, CDYL, L3MBTL1, ID3, FHL2, TRRAP, PRKAB1, MSH6, E2F1, WDR5, AURKAIP1, KPNA2, SUV39H1, SMARCB1, DCUN1D3, ATR, PIAS1, OGFOD1, TP73, SIN3A, PTPN13, CCNA1, FANCA, NCOA3, PHF20L1, SMARCC1, PIK3R2, FANCD2, SMYD2, BRCA1, RNF8, H4C7, KMT2A, ATF1, BACH1, E2F6, CSTF1, ESR1, CDK4, NCOR1, NBN, SET, KAT2B, TP53BP1, BRD2, UBE2I, HDAC11, CHAF1A, NCAPG2, ING4, TAP1, BABAM2, GATA3, MRE11, HDAC10, NXF1, PRMT5, TAF7, SMARCD2, AEBP2, NMI, ZNF350, RAD50, BPTF, BRD9, MDM2, DNMT3A, NOL8, ETS2, MNT, UBE2D1, CBX5, TAF6, HDAC3, SAP18, NCOA2, ABRAXAS1, CCNE1, KAT8, TAF1, SAP30, CTBP1, BRIP1, MDM4, MED24, MSH2, CSNK2B, ATM, MCPH1, SMYD1, E2F2, CCNA2, RAD51, IRF2, TOPBP1, HDAC9, ATG12, TP53, PRDM5, TAF1L, IRF2BP1, UBA1, CLSPN, ZEB1, NASP, MED17, JUN, SMARCA2, TCF3, ABL1, DNAJC2, BRWD1, RB1, RFWD3, CTCF, RBBP7, NFATC3, DVL1, ASF1A, STAT1, SUMO1, SETD7, YY1, H3C12, CBX1, XIAP, AIRE, H4C16, RPL31, HDAC4, CBX3, RBBP4, TCF4, KAT5, NELFB, GRB2
Column: 13046_2018_734_MOESM4_ESM.xls-PPI_predictions_for_BRD7-Unnamed_1
Caption: we have identified that BRD7, as a transcriptional regulator, could repress the transcription of miR-1**4**  Table S3. Protein-Protein Interaction predictions for BRD7. (XLS 49 kb)

Paper: PMC5859396
